Paper: PMC5041926
Gene lists read by software from the paper's tables and supplementary files (Rummagene). Names were converted to human gene symbols, whatever the organism studied; row order is not kept.

Column: oncotarget-07-25558-s002.xlsx-Sheet1-primers_for_qRT-PCR
Caption: microarray analysis revealed 27 upregulation lncRNAs and 72 downregulation lncRNAs (Supplementary Figure S1A and **Supplementary Table S1**)
Genes (11): GAPDH, HOXA5, UNC5D, NCALD, WNT5B, NLRX1, SLC2A3, PDGFB, CDK6, PLAU, CCL2

Column: oncotarget-07-25558-s002.xlsx-Sheet4_A549si_vs_A549NC_DEG-Gene_id
Caption: microarray analysis revealed 27 upregulation lncRNAs and 72 downregulation lncRNAs (Supplementary Figure S1A and **Supplementary Table S1**)
Genes (896): SLC27A4, HIPK3, IL6R, EYA2, MON1A, SMIM14, TSC22D4, MATCAP2, BCL9, FOXN3, RHPN2, SLC8B1, NR1H2, SLC9A6, SHH, ZDHHC5, GCKR, THOP1, ETNK2, GRHL1, SP6, LMO7, TMEM250, CALM1, CENPQ, DNAJB4, SBK1, HOXB8, LPIN2, KRT4, ME1, KATNB1, IFNE, RPS6KA3, CERK, DRP2, LDOC1, CRACD, ZBTB16, DUS1L, SLC43A2, FAM120A, CCDC106, SLC3A1, RNF150, MGRN1, ZNF219, PI4K2B, CCDC146, JUND, LMCD1, PLAU, CLOCK, MBOAT7, PHLPP1, RBMS1, ATP11C, ZNF775, CSNK1G2, ZNF367, GRIN2D, STK35, ATP9A, GXYLT2, MGAT1, YAP1, ATP6V0D1, PIAS4, TGM1, MREG, RPL36, PCDHA11, SOX12, CCNYL1, EFHB, AIF1L, SLC22A23, CHST1, NEU1, PGAP4, ANGPTL4, VSIR, B4GALT6, F2RL1, LRRC75B, DENND3, MYOF, MECOM, WNK2, MEX3D, PIMREG, CDC6, ZNF213, DNAAF5, MGAT4B, CABLES2, DMTN, PPP1R16B, SFMBT1, MERTK, VAMP7, BICRA, PPARGC1A, AKIRIN1, PITPNM1, SLC7A11, SCML2, ZNF487, HNF1B, ANKRD28, ZNF280A, FGD4, CTDSPL2, SPPL3, RP2, CCDC88C, LHX8, ATAD2, PIP5K1C, TP63, PROC, PDZK1, NPRL3, ZNF594, NR2F6, PRKAR1B, PPP1R14C, IRS2, ZBED1, ZNF316, SNCG, PLAGL2, DHCR7, MPRIP, ZBTB45, NFIL3, ITCH, CXXC5, SGPL1, CCNE1, SDCBP, NRAS, AFAP1L1, EMC10, ZNF185, LRP8, RGS17, RGMB, PCDHA4, KLF13, BASP1, CFAP97, SLC39A1, TTC33, ALKBH5, SLC6A9, KRT18, AKT3, PAK4, JAG2, ALDH3B1, IGFBP4, PHTF2, ENDOD1, MLLT1, BET1, PTMS, PDLIM5, MPST, PCDHB5, TLCD4, GPRIN1, MYO9A, SPOPL, CAB39L, CALM2, CACNG6, CDC25A, MAPK4, ATOH8, RIN3, NR3C2, LINGO1, PID1, TSPYL4, VWDE, LRFN1, PDXP, KCNK5, KHSRP, TMBIM6, ZBTB10, AXIN1, MEGF6, RAB10, ERO1B, USP46, GAREM2, CARM1, RNF44, PPP6R3, KCNS3, CC2D1A, BAHD1, SLC25A23, REXO1, HERC3, TBC1D9, SCOC, USP12, FAM177A1, BCAT2, NUPR1, DPY19L1, BCL9L, GIT1, OSGIN2, CPTP, POM121C, DCP2, STOX1, EIF5A2, NAA60, PYGB, MALSU1, TMEM41B, OTX1, ALDH3A1, SIDT2, MAP7D2, TM4SF1, RHOG, SKI, NCR3LG1, RAI1, TC2N, ANP32E, ZNF319, C15orf61, ABHD17C, ATP1A3, ULK1, REEP1, EDN3, TULP3, CRY1, WLS, APBA2, ARHGEF28, WWP2, GLUD2, FOXRED2, WNT5B, ZNF672, GNG4, FOXO4, ZNF783, CSK, DTX4, HAGH, PCDHA10, CDK16, HSDL1, MYORG, PARD6B, CHST7, RBM15B, PRKAA2, POM121, MAP1S, CASD1, MAP7, LSM11, TMEM63C, DDIT4, GTF2A1, SERPINB3, PAQR8, LZTFL1, PRDM13, TRIOBP, KLC2, CACNA2D1, HOGA1, RAVER1, FZD1, AADAC, RPS6KB2, LLGL1, C8orf82, EGLN3, GALNT6, PLXND1, RTL8B, DPH2, CREBRF, PSORS1C1, RTN4R, TMUB1, LSS, SH3GL1, SEPTIN9, GFPT1, H2AC25, MTHFD1L, AMMECR1, CHCHD10, PCDHB13, ISLR, SZRD1, POLR2L, CREBBP, EI24, RAB11FIP3, STRN3, KRAS, CASKIN2, HPGD, SLC26A11, EDEM3, TVP23B, BTBD2, EXOC3L4, FRMD3, PLXNB2, FRK, ZNF865, PALS2, N4BP2, NEK2, ULBP3, C5orf34, PCLO, NCKAP5L, RGS3, PRKX, PREX1, ATXN10, SERTAD4, UBASH3B, BRPF1, PLEKHM1, CDKN1C, MAGT1, SCARA3, ZNF229, CEP20, MANEA, KIF3C, NEIL3, CIC, ELMO1, FAM53C, ASPNAT, AKT1S1, MAML1, NCOR2, CELSR3, XIAP, TMC5, NNMT, TSC22D2, MIB2, KDM6B, ZBED3, GPR137, HMGCS1, NICOL1, SACK1H, TSKU, SLC23A2, ELOVL3, MEGF9, INTS15, POLK, GRIN2C, NHLRC2, MGAT4A, NALF2, ZNF768, HMGB1, MPHOSPH6, PPP1R14B, RHBDL3, OBSCN, MEX3A, RNPEPL1, R3HDM2, LRFN3, SYNGR4, ALKBH8, APOBEC3B, UBE2S, GSR, AGRN, PLEKHG3, SETD1A, PFN4, DYNLL2, TMX3, CLSTN1, SPDEF, CCDC92, ZYX, SERPINB4, ZNF678, OLFM1, GPRIN3, GDI1, TRABD, PDGFB, NBN, TM4SF18, MTMR9, CCNE2, FKBP5, ONECUT2, RTL8C, YOD1, TNIP1, MBNL2, TCF7L1, EHBP1L1, FAABTP, ADAMTS10, TMEM201, GCLM, CCL2, CILP, RRAGD, FMNL3, ENTREP3, TNNT2, KAT2B, POU4F1, PODXL2, SLC25A44, ABCC2, PLCD3, STK39, NACC2, LAD1, DUSP16, CHST13, FOXD1, RND1, BTG3, GPR141, CELSR2, SAC3D1, KIAA1217, SLC4A8, LPAR5, CDS1, RAB11FIP4, SLC25A40, KRT8, MYPOP, LGI2, SYT17, IFRD2, ECE1, HINT3, DOT1L, TMX1, ATXN1, RTN3, BRI3BP, NIPSNAP3A, ALPP, IMPDH1, AKR7A2, LRP3, CKB, PCDHA5, MMGT1, PCDHGB1, TSPOAP1, PDIK1L, RNF6, AP5B1, WDR81, MSC, MFSD12, RGS20, CCDC33, NANOS1, HTR1D, ELAVL1, KCNK1, JPT2, SH3TC1, CTNNAL1, ZNF703, CENPB, RMND5A, ACVR2B, NKX2-8, SCAF1, SRRM5, MALT1, SHISA5, NEMP1, GASK1B, LRRC45, MIDN, GRK2, LCLAT1, NLRX1, SLC4A4, ZNF524, PRODH2, MAZ, KDELR3, REPIN1, CDIPT, PPP1R16A, FAM114A1, BIN1, PHYHIP, ITGB1, SFT2D2, C20orf96, TP53, ZNF354C, GXYLT1, PRICKLE3, OTULINL, VAV1, SLC5A3, ADAM17, ALG10B, UNKL, PLEKHA1, PABIR2, ENPP4, VIPR1, CMYA5, PLSCR4, ZNF787, ATP2B3, MID1, MOB1B, ARL5A, LMNB2, SPDL1, TMEM64, PCDHA2, UNC5D, MED16, TOM1, MLXIP, HOXC4, PPIL1, TMEM259, TTYH3, PSKH1, SH3RF1, C9orf72, C14orf132, HNF4G, MYCBP, KLHL15, NINJ2, RBM42, HEYL, ZNF239, TRIM65, HDGFL3, FOXF2, MUCL3, UBE2I, CFAP47, COBL, PCOLCE2, CATSPER1, RAP1GAP, PON2, ARRDC2, TRIM14, SPIN4, ZNF414, SAMD14, KCTD12, GYG2, PLEKHM2, PCNX3, SLC29A4, FBXW10B, HOXC6, PLBD2, NKX2-5, B3GNT9, MARVELD1, SGMS2, GLIS2, EVI5L, ATP8B3, NDUFS3, TMEM158, ABCC4, NOC4L, MMACHC, DUSP14, SELENON, C11orf24, ZFPM1, ATP10A, ADISSP, SORD, HR, REEP2, KCNG1, KLHL42, LRP4, CLIP4, SCRIB, SLC39A14, EPB41L4B, FBXL16, NR5A2, CRYZ, FNDC10, MIMS2, KPNA5, MEIOB, SLC1A5, FMNL1, ABL1, ANKRD9, MANEAL, SLC2A3, AGFG2, PIGA, MIB1, PPIP5K1, UHMK1, PRR15, PCDHB2, MTHFSD, HSPA12B, MMP7, TNRC18, IRS1, C6orf141, PCDHA3, HIF3A, PANX2, MAP3K14, NFATC1, CDK6, SPRYD7, CRACR2B, B3GALT6, PPP1R12C, PCDHB14, BCL2L1, ANKRD13B, VIM, GPR180, H6PD, STT3B, NUFIP2, FBXW10, TBC1D2, NF2, C1QL1, RAPGEF1, MAT2B, ACSL5, GADD45B, CD81, TRIM6, OXTR, ETV1, C17orf113, ARHGAP29, TAF3, NPTN, PTGR1, SLC25A30, SMAP2, PABPC4, VEGFB, SERINC2, PLPPR3, SRPK1, TMOD3, VPS51, MAP2, ZBTB42, TMEM123, FBRSL1, UGCG, TMEM167A, ZFP41, CCP110, DPY19L3, PRR7, RAB11B, TRIM37, BFSP1, RASA4, SYNM, UAP1L1, ENO2, MMD, ASF1B, HPS1, RBM38, PIM1, STK17B, MDFIC, APAF1, EPN1, ZBTB41, H2BC21, PNPLA6, AP1M1, LCORL, FAM234A, RNF11, ITGA10, ZNF488, SLC30A1, LRFN4, RANBP10, RPP25, TMEM145, TNPO1, SAMD1, SLC7A1, RTN4, AKR1B10, GNA11, NCEH1, SLC35C1, DNAJC6, TP53INP2, FAM217B, CYP26A1, CAV2, NOTCH3, NCMAP, WDR24, SLTM, MEF2D, CIDEC, HCN2, GLRX, DNAJB11, RFK, HS1BP3, ARFGAP3, GPR27, TMEM65, CCND1, MZT1, DAPK2, BARX1, MRPL4, STK26, ABI2, CYTH1, FAM216A, SMPDL3B, ECT2, ATG2A, NFIC, SIM2, WBP2, MTLN, P2RY6, RNF187, APC2, LATS2, ZNF837, AP5Z1, SDC4, SYNJ2, FOXJ1, SYNPO, SBK2, ZZEF1, S100A10, DDI2, SMCR8, BPNT1, YWHAZ, LAPTM4A, FOXQ1, SYT8, LEPR, SERPINA5, RAB3A, PLEKHB2, PGBD5, KLHL4, NUDT19, AXIN2, SNX12, NUP58, ETNK1, ZNF746, MYLK, CLUH, INHBB, PLPP6, TRMT10A, MSH2, ARX, S100A3, ZNF598, BSG, CEMIP2, RBBP4, ARMCX6, TRMT6, TMC7, PLS1, IGF2, SEC16A, SETD3, FBXL18, MTA1, ASPH, GOLT1B, PCSK1, IGFL1, C18orf54, RIMKLA, PPIL2, IL6ST, SLC6A8, PITX1, DDIT4L, CYB5R3, PRKD2, ANKRD46, EVL, SRM, DCDC2, EMP2, TOMM20, ATP6V1C1, MORN4, CFL2, CTU1, PURA, GREB1L, TMOD1, TEAD2, MVB12B, WEE1, RASGEF1A, SLC35A4, SKA2, KIF12, APH1B, NRCAM, STK11, KRCC1, NCALD, SLC35G2, NKIRAS1, ADRA1D, TMEM150A, FAM162A, ATN1, SMIM13, RNF43, CTSA, NAP1L5, SCNN1B, FBXL17, TBKBP1, ZNF883, HOXA5, WIZ, LRIG1, RPS6KA5, DAP, ABHD6, AK4, CCSAP, IGIP, NXPH4, PDGFRL, CYP4F11, CCNA2, TPRN, TP53I13, LNPEP, PTBP3, ABHD17A, PPL

Column: oncotarget-07-25558-s002.xlsx-Sheet4_A549si_vs_A549NC_DEG-Associated_Gene_Name
Caption: microarray analysis revealed 27 upregulation lncRNAs and 72 downregulation lncRNAs (Supplementary Figure S1A and **Supplementary Table S1**)
Genes (890): PDLIM5, SNX12, DPY19L3, BCL9, FAM216A, S100A3, SAC3D1, DDIT4L, NUFIP2, RBM42, ZNF594, HERC3, MERTK, RPS6KB2, CDKN1C, ANKRD13B, MSC, MYCBP, AXIN2, TMX3, PCSK1, PSKH1, APBA2, MVB12B, RND1, ZNF883, PFN4, NIPSNAP3A, NACC2, PPIP5K1, RIMKLA, SLC7A11, SLC35C1, PHTF2, ATP8B3, PLEKHM1, MED16, SFMBT1, FOXJ1, PCDHB13, CFAP97, CCL2, THOP1, NCKAP5L, FOXRED2, ZNF354C, SERTAD4, VWDE, SHH, AK4, USP46, HOXA5, OTX1, MATCAP2, MAPK4, HCN2, GLUD2, EIF5A2, RGS20, PHYHIP, PCDHA10, WLS, PROC, PLAGL2, ANP32E, MIB1, GPR180, KLHL15, NR5A2, SLC23A2, SDC4, KCNK5, CYB5R3, PIGA, HPS1, NR3C2, LRFN3, RTN4, LEPR, B3GNT9, AIF1L, NAP1L5, ACSL5, SYNM, SLC5A3, UBE2S, UNKL, TMEM167A, TMEM63C, BTBD2, NNMT, EYA2, CALM1, GLRX, MANEAL, NOTCH3, KHSRP, RNF44, H2AC25, CELSR2, RTL8B, C8orf82, TULP3, PDZK1, TMUB1, ANGPTL4, FBXL18, PANX2, TMEM201, DDIT4, PDGFRL, CLUH, C5orf34, LRIG1, LAPTM4A, TMBIM6, MAP1S, NPRL3, SBK1, GXYLT2, TM4SF18, CD81, SERINC2, RPP25, FAM217B, SCOC, OSGIN2, EVI5L, ARFGAP3, DTX4, AGFG2, ZDHHC5, CREBBP, RNF150, CARM1, YOD1, PCDHA11, ABCC4, BASP1, ACVR2B, SLC9A6, SGMS2, MARVELD1, WNK2, CCDC146, NINJ2, NCALD, ECE1, SRM, PIP5K1C, SLC3A1, NFIC, PRKAR1B, SZRD1, RTN4R, PSORS1C1, GRIN2D, NCR3LG1, PCLO, NDUFS3, SCRIB, ZNF524, CASD1, OTULINL, STK39, ZNF487, RNF43, LSS, ENDOD1, SACK1H, WDR81, KRT8, ELAVL1, CXXC5, TRIOBP, TRIM6, CFAP47, OXTR, MTMR9, SLC6A9, MMP7, GPR27, C9orf72, MIB2, RPL36, SPPL3, CAB39L, BSG, PABPC4, SAMD14, BFSP1, UAP1L1, USP12, TCF7L1, RNPEPL1, TBC1D9, FAM177A1, RAB11FIP3, ATP6V1C1, PLEKHG3, MGAT4B, CCND1, TGM1, KRT4, RBM15B, PCDHB5, CDK16, C20orf96, ATXN1, ZNF316, ZNF672, CLOCK, CCDC92, PRODH2, CERK, SIDT2, NXPH4, CCNE1, CALM2, ERO1B, TNRC18, MYO9A, GALNT6, NKX2-8, PRKX, CIC, MIDN, ATP9A, SLC7A1, HOXB8, NHLRC2, ZNF678, NFATC1, ARMCX6, MALT1, KDELR3, MBNL2, LMCD1, LRRC45, PLXND1, ZNF598, SBK2, FRMD3, RNF6, LCLAT1, ASPH, TMEM259, CCNE2, MANEA, ADAM17, KCNK1, RMND5A, REEP1, FAM234A, ALDH3B1, PRICKLE3, ZNF319, SERPINB4, MALSU1, FAM114A1, SORD, ETNK1, PDIK1L, AADAC, PCNX3, MSH2, KAT2B, ITGA10, TRIM16, SLTM, MAP2, REXO1, ENO2, MDFIC, PAK4, PLAU, WDR24, PTBP3, SCAF1, GTF2A1, ADRA1D, MAZ, SPDL1, VAMP7, RBMS1, ITCH, ABHD6, SPOPL, PLCD3, B3GALT6, STK26, PNPLA6, GNA11, MGRN1, IRS1, PLPP6, FAABTP, LAD1, CDC6, VIM, PTMS, SH3TC1, ATP10A, ZNF239, LHX8, VSIR, LSM11, PODXL2, DAPK2, RGMB, ZBED1, BIN1, ZNF213, SGPL1, CIDEC, MMACHC, GASK1B, PPP1R16B, MYOF, ZNF775, EMC10, NEK2, NPTN, AFAP1L1, NF2, RPS6KA3, SLC1A5, KCNG1, MAGT1, HMGB1, ATP6V0D1, LRP3, SMAP2, CASKIN2, EPB41L4B, ZBTB10, XIAP, ARL5A, GYG2, CSNK1G2, PLS1, LGI2, SLC35G2, SLC27A4, VIPR1, GRK2, ALG10B, TNIP1, NUP58, PITPNM1, PLXNB2, CRACR2B, RP2, RNF11, TEAD2, EMP2, DRP2, ALPP, MFSD12, FKBP5, ATAD2, MPRIP, ABL1, ZFP41, TSKU, PLEKHB2, KLF13, SLC4A8, ATP11C, LRFN1, MTHFSD, EGLN3, EI24, LRFN4, MAT2B, TSPYL4, MEGF6, WNT5B, TVP23B, MMGT1, IL6R, TMC5, GFPT1, TAF3, ISLR, ONECUT2, NCOR2, HNF4G, PLSCR4, TM4SF1, SH3RF1, TMEM64, POM121, RRAGD, DPY19L1, CTDSPL2, REPIN1, RAB11B, MYPOP, P2RY6, AXIN1, RAB3A, SMCR8, ITGB1, LCORL, PDXP, JUND, LZTFL1, CACNA2D1, GRHL1, GCKR, ZYX, LINGO1, WBP2, EVL, TP53I13, STK35, MTLN, PLPPR3, MTHFD1L, NKX2-5, PIM1, C15orf61, PGBD5, NUPR1, SLC2A3, SCNN1B, TPRN, PLBD2, IFRD2, FBXW10, PPP1R14C, CRYZ, HR, TMEM41B, ABI2, BICRA, TMEM145, RAB11FIP4, MPHOSPH6, ZNF488, CRY1, MID1, ZNF787, TNPO1, MIMS2, WEE1, ELOVL3, ADAMTS10, TP53INP2, SLC35A4, CELSR3, SLC4A4, CTSA, ME1, MUCL3, UGCG, PI4K2B, RASGEF1A, MGAT1, OBSCN, CCNYL1, OLFM1, SDCBP, MLXIP, PPP1R14B, CYP4F11, SPIN4, KLHL42, ABHD17C, DCP2, COBL, GREB1L, TMEM150A, REEP2, GRIN2C, ANKRD46, NEU1, DDI2, MEGF9, PRKD2, ZNF703, BPNT1, AGRN, MPST, UBASH3B, CEP20, AP5B1, VPS51, AKT1S1, PIMREG, LRP4, FBXW10B, CLSTN1, TRIM65, NCEH1, FZD1, CKB, PPP6R3, PRKAA2, BET1, SCML2, ABCC2, SYT17, KIAA1217, MAP3K14, PRR15, HAGH, SMPDL3B, GPR141, DNAAF5, RAB10, SRRM5, PLEKHM2, CHST1, GCLM, R3HDM2, CACNG6, H2BC21, CAV2, ULBP3, SERPINA5, APOBEC3B, FAM53C, PDE10A, NANOS1, DHCR7, ZNF783, SYT8, MLLT1, LRRC75B, DENND3, SLC6A8, PLEKHA1, AP1M1, HDGFL3, ARX, BARX1, IMPDH1, CCNA2, NALF2, IGFBP4, CENPB, UBE2I, FRK, CENPQ, CSK, STT3B, AKR7A2, NOC4L, RHOG, WIZ, AMMECR1, ZNF219, CPTP, SYNGR4, INHBB, SELENON, TNNT2, ZNF768, KLC2, PPIL1, HINT3, KRAS, SLC25A40, NICOL1, ZNF385C, BRPF1, PPL, KATNB1, PCDHGB1, SH3GL1, EXOC3L4, PTGR1, RAVER1, PCDHB2, MOB1B, KDM6B, H6PD, PID1, ATN1, RIN3, TP53, EPN1, SLC25A44, TMEM123, ATP1A3, CDIPT, HMGCS1, AKIRIN1, CYP26A1, INTS15, B4GALT6, ASF1B, GAREM2, PRDM13, SLC39A14, SYNPO, PABIR2, DUSP16, PPARGC1A, SLC43A2, N4BP2, TRIM37, PARD6B, CTU1, NRAS, MAP7D2, STRN3, ETNK2, YWHAZ, RPS6KA5, TRMT6, FBXL17, TC2N, KLHL4, ZNF746, PYGB, FOXD1, BAHD1, SFT2D2, POU4F1, POLK, TP63, PCDHA5, KIF12, VAV1, RNF187, SMIM13, PCDHA4, ASPNAT, LMO7, STOX1, NRCAM, TMC7, EDEM3, MYORG, PCDHA2, ALKBH5, EHBP1L1, CRACD, C6orf141, SLC30A1, DAP, NR1H2, ALKBH8, PREX1, FOXN3, KRT18, SKI, GPRIN1, CFL2, GDI1, FBRSL1, MREG, TBKBP1, HIF3A, CHST13, SEC16A, NEIL3, CHCHD10, TBC1D2, CYTH1, DNAJB4, SLC39A1, KPNA5, RAPGEF1, TMOD3, CEMIP2, NCMAP, ELMO1, ABHD17A, RTN3, ARHGEF28, CCSAP, RAI1, CCP110, TOMM20, FOXF2, CDS1, TMX1, ATP2B3, DNAJC6, CTNNAL1, LMNB2, LNPEP, HPGD, SLC29A4, SAMD1, RFK, SLC22A23, MEX3D, HOXC6, IL6ST, SNCG, PPIL2, PGAP4, IGF2, FGD4, AKR1B10, GLIS2, NKIRAS1, STK17B, WWP2, DCDC2, TMEM65, YAP1, PON2, PCOLCE2, PPP1R12C, HSPA12B, ZNF865, APAF1, MGAT4A, ZNF414, PRR7, MBOAT7, BCL9L, ADISSP, KCNS3, ETV1, MZT1, CILP, ZFPM1, ENTREP3, HS1BP3, FOXO4, S100A10, MAP7, TRABD, NFIL3, MRPL4, SKA2, EDN3, C1QL1, CMYA5, LATS2, GSR, KCTD12, GOLT1B, SLC8B1, MEX3A, SRPK1, CATSPER1, IGIP, FBXL16, RHBDL3, PHLPP1, ZBED3, FMNL1, RGS3, TSC22D2, ECT2, MTA1, FMNL3, CCDC88C, TMOD1, TSPOAP1, SETD1A, FNDC10, TTC33, PPP1R16A, PCDHB14, IRS2, ATXN10, RBBP4, SHISA5, TMEM250, ZZEF1, FOXQ1, DMTN, TLCD4, SPDEF, AP5Z1, ZNF185, C18orf54, CCDC106, BRI3BP, DUS1L, HIPK3, STK11, C14orf132, SLC25A23, SLC26A11, RHPN2, SYNJ2, CREBRF, TRIM14, SOX12, BCAT2, CCDC33, LRP8, TMEM158, NLRX1, FAM162A, PDGFB, ZBTB42, ALDH3A1, CLIP4, ARHGAP29, HOGA1, MMD, RBM38, UHMK1, BCL2L1, HEYL, PCDHA3, EFHB, GXYLT1, LDOC1, VEGFB, ZNF280A, GADD45B, IGFL1, MECOM, F2RL1, RAP1GAP, SP6, ZBTB16, ZBTB41, APH1B, MEF2D, BTG3, ANKRD28, AKT3, POLR2L, ENPP4, RASA4, NUDT19, NEMP1, FAM120A, PITX1, MORN4, JAG2, UNC5D, DOT1L, IFNE, GNG4, KIF3C, GPRIN3, ZNF367, CDC25A, ULK1, HOXC4, TSC22D4, CC2D1A, APC2, SMIM14, LLGL1, PURA, RANBP10, ZNF837, NBN, SPRYD7, MEIOB, RTL8C, LPIN2, KRCC1, HSDL1, SLC25A30, SIM2, C11orf24, PAQR8, CABLES2, NR2F6, TTYH3, ANKRD9, ATOH8, TRMT10A, MON1A, LPAR5, TOM1, ATG2A, MYLK, ZBTB45, CHST7, MAML1, SETD3, PIAS4, HTR1D, NAA60, SCARA3, DNAJB11, GIT1, GPR137, CDK6, ARRDC2, SERPINB3, RGS17, DPH2
